Paper: PMC10653021 (part 2 of 2)
Source: Rummagene, which extracts columns of genes from supplementary tables. Genes are given as human symbols even where the study used another organism, and not in the table's order.

Column: BLOOD_BLD-2022-015451-mmc1.xlsx-supplemental_Table_7-Unnamed_36
Caption: Supplemental Tables 1-13
Genes (720): ABHD14B, ABLIM1, ABRACL, ABTB1, ACADVL, ACAP2, ACP5, ACY3, ADAM19, ADAM28, ADARB1, ADIPOR1, ADTRP, AIF1, AIG1, AKAP19, ALDH2, ALDOA, ALOX5AP, ALYREF, ANK1, ANKRD11, ANP32B, ANXA2, AP1B1, APBB1IP, APLP2, APPL1, ARGLU1, ARHGAP24, ARHGAP30, ARHGDIA, ARID4B, ARID5A, ARL4C, ARPC2, ARPC3, ARPC5L, ASAP1, ASB13, ATF5, ATF6B, ATOX1, ATP10D, ATP5IF1, ATP5MG, ATP5PO, ATP6AP1, ATP6V0B, ATP6V0C, ATP6V0E1, ATP6V1G1, ATP8A1, ATPAF1, AUH, AUP1, B2M, B4GALT1, B4GALT3, BABAM2, BASP1, BATF, BATF3, BAZ1A, BAZ2B, BBC3, BCAP31, BCL2, BCL2A1, BCL3, BCL6, BCL7A, BFSP2, BIN1, BIN2, BLOC1S2, BLOC1S6, BPTF, BSG, BTN3A2, BTNL9, C12orf57, C1orf162, CALM1, CAMK1, CBLB, CCDC122, CCDC144A, CCDC28B, CCDC88A, CCL17, CCNB1IP1, CCNI, CCR7, CCS, CD164, CD19, CD1C, CD200, CD22, CD24, CD38, CD40, CD44, CD48, CD52, CD53, CD59, CD69, CD74, CD79B, CD83, CD84, CD86, CDCA7, CDCA7L, CDK13, CDK5RAP3, CDKN2C, CDV3, CEMIP2, CENPM, CEP68, CETN3, CFLAR, CHCHD7, CHI3L2, CHL1, CHLSN, CISH, CLCN5, CLEC2D, CLEC4A, CLIC1, CLIP1, CLNK, CLNS1A, CLPTM1L, CLSTN1, CMTR1, CNPY3, COL9A3, COMMD6, COMMD8, COPA, CPM, CPNE3, CPNE5, CPQ, CPTP, CR2, CREM, CRTAP, CTSA, CTSB, CTSS, CUL3, CWF19L2, CXCR4, CXXC5, CYB5R1, CYBA, CYTIP, DAAM1, DARS1, DBI, DEF8, DEK, DHRS9, DHX36, DIPK1A, DNAJC10, DNAJC5B, DNMT1, DOCK10, DUSP1, DUSP2, DYNC1H1, EDEM1, EEF1G, EEIG1, EGLN2, EHD4, EIF1AX, EIF2A, EIF3E, EIF3H, EIF3I, EIF4B, ELL3, ERAP2, ERGIC3, EVA1B, FAM133B, FAM3C, FAM50A, FAM76B, FAS, FBXO44, FCER2, FCGR2B, FCRL2, FCRL3, FCRL5, FCRLA, FGD6, FGL2, FHIT, FNIP1, FOXP1, FTH1, GABARAP, GADD45B, GAK, GALNT1, GAS6, GBP1, GBP2, GBP4, GCHFR, GLB1, GLIPR1, GLRX, GLRX5, GMDS, GMFG, GMIP, GNA12, GNAI2, GNAS, GNB1, GNG11, GNG2, GNG7, GPM6A, GPR160, GPR18, GPR183, GPX4, GRINA, GRN, GSN, GSTP1, GTF2H5, GTSF1, GYPC, H2AC20, H2AC6, H2AZ2, H3-3A, H4C3, HAGH, HAPLN3, HCK, HDAC9, HGS, HIPK2, HLA-A, HLA-B, HLA-C, HLA-DOB, HLA-DQA2, HLA-DQB1, HLA-DRB5, HLA-E, HLA-F, HMCES, HMGB1, HMGB2, HMGN1, HNRNPA1, HNRNPA3, HNRNPD, HOMER2, HOPX, HRK, HS2ST1, HS3ST1, HSDL2, HSP90AA1, HSP90B1, HSPA4, HSPA8, ICAM1, ID3, IFI44L, IFNGR1, IGBP1, IGFLR1, IKZF3, IL13RA1, IL4I1, IL4R, IMP4, INKA1, IRAG2, IRF8, ISG15, ISG20, ITGAE, ITGB1, ITPR2, ITPRIPL2, IZUMO4, JCHAIN, JUN, JUNB, JUND, KCNK12, KGD4, KIF15, KLF3, KLHL6, KMO, KTN1, KYNU, LAIR1, LAMP1, LAPTM5, LAT2, LBR, LCK, LILRB1, LILRB2, LITAF, LMO2, LNPEP, LPP, LRRK1, LSM10, LSM4, LSM7, LSM8, LSP1, LTB, LY75, LY86, LYL1, LYPLA1, LYPLAL1, LYSMD2, MACF1, MACROD2, MACROH2A1, MAL, MAP3K8, MAP4K1, MAP4K4, MARCKSL1, MAT2B, MBD2, MBD4, MBP, MCL1, MCOLN2, MCTP2, MDFIC, MEF2A, MEF2C, MGAT1, MGST3, MIS18BP1, MKNK1, MKRN1, MME, MNDA, MOB3C, MPC2, MPEG1, MRPL15, MRPL23, MRPL32, MRPS6, MRTFB, MS4A1, MT-ATP8, MT-ND4L, MT2A, MTF2, MTPN, MVP, MYBL1, MYCBP2, MYL6, MYO1E, MZT2B, NANS, NAP1L1, NAPA, NBEAL1, NCF1, NCK1, NCOA7, NCOR2, NDUFB3, NDUFB8, NDUFV1, NECAP2, NEDD9, NEIL1, NEK6, NETO1, NFIL3, NFKB2, NFKBID, NFKBIZ, NIBAN1, NINJ1, NIPA1, NLK, NLRC5, NME2, NME3, NMT1, NOL9, NOP53, NOPCHAP1, NPC2, NPM1, NR3C1, NSA2, NUCKS1, OAS1, OAZ1, OCIAD2, ODC1, OGG1, ORC6, P2RX5, PABPC4, PAG1, PAPOLA, PARM1, PARP1, PARP14, PARP15, PARVG, PATL2, PAWR, PCDH9, PCED1B, PDCD2, PDCD4, PDGFD, PDLIM2, PEA15, PECAM1, PEG10, PET100, PHF20L1, PHF6, PIM2, PIP4K2A, PKIG, PLAC8, PLEK, PLEKHF2, PLEKHG1, PLTP, PM20D2, PMAIP1, PNOC, PNPLA2, POLD4, POU2AF1, PPA1, PPHLN1, PPM1K, PPP1R12A, PPP1R14B, PPP2R1A, PRDX6, PRKCB, PRKCD, PRKD3, PRPSAP2, PRR13, PSAP, PSIP1, PSMA6, PSMB10, PSMB8, PSMB9, PSME1, PSME2, PTEN, PTMA, PTP4A2, PTPN1, PTPN7, PTPRCAP, PTTG1, PYHIN1, QPCT, QSOX1, RAB11B, RAB24, RAB29, RACK1, RAD17, RALBP1, RAP1B, RAPGEF5, RBM3, RBM38, RBM4, RBM6, RBMX, RCAN3, RCC2, RCOR1, REL, REPIN1, RFC1, RFX5, RGS1, RGS10, RGS13, RGS16, RHEX, RHOF, RHOQ, RNASEK, RNF125, RNF19A, RNGTT, RPRD1B, RRAS2, RRBP1, RRM2B, RUBCNL, RWDD1, S100A10, S100A4, S1PR2, SAMD9L, SAMSN1, SASH3, SAT1, SCAMP3, SCIMP, SDC4, SDCCAG8, SDR39U1, SEC14L1, SEC62, SELENOM, SELENOW, SELL, SEPTIN6, SERF2, SERINC3, SERPINA9, SETBP1, SF3A1, SF3A2, SF3B6, SFT2D1, SGK1, SGSM3, SH3KBP1, SH3TC1, SHCBP1, SIAH2, SIGLEC10, SINHCAF, SIPA1, SIRPA, SKAP1, SKAP2, SLA, SLAMF1, SLAMF6, SLC20A1, SLC25A37, SLC25A5, SLC30A4, SLC37A3, SLC44A2, SMAP2, SMARCA2, SMDT1, SMIM14, SMS, SNAP23, SNN, SNRPA1, SNRPE, SNRPF, SNX11, SNX22, SNX29, SNX3, SNX8, SOCS1, SP140, SPATS2, SPIB, SPINK2, SPINT2, SPMIP7, SPON1, SPRED2, SQSTM1, SRP9, SRSF5, SRSF9, SSR3, ST3GAL5, ST6GAL1, ST8SIA4, STAP1, STAT1, STK17A, STK17B, STRBP, STX7, SUGCT, SUSD3, SWAP70, SYF2, SYNE2, SYNGR2, SYS1, TAF10, TAGLN2, TANGO2, TAP1, TAPBP, TAS1R3, TASOR2, TBC1D1, TBC1D17, TBL1X, TCEA1, TCF4, TCIRG1, TCL1A, TERF2IP, TFPI2, THAP12, TIFA, TKT, TLE4, TM9SF2, TMED8, TMEM109, TMEM123, TMEM140, TMEM156, TMEM175, TMEM243, TMEM258, TMSB10, TMSB4X, TMX1, TNFAIP3, TNFRSF13B, TNFRSF13C, TNFRSF14, TOX, TPD52, TPI1, TPT1, TRA2B, TRAFD1, TRAPPC5, TREML2, TRIM16, TRIM22, TSPAN13, TSPAN3, TSPO, TTC3, TTC9, TTN, TTPAL, TUBB2A, TUBB2B, UBALD2, UBE2D2, UBE2H, UBE2J1, UBE2L6, UBE2R2, UBE2Z, UQCRB, URI1, USF2, USP7, VAMP5, VASP, VGLL4, VMP1, VNN2, VOPP1, VPREB3, VPS13C, VPS35, VRK2, WBP2, WDFY4, WDR83OS, WNK1, XBP1, YBX1, YWHAB, ZBTB48, ZEB1, ZEB2, ZFAND6, ZFP36, ZFP36L1, ZFP36L2, ZNF107, ZNF281, ZNF581, ZNF706, ZNF821, ZNF92

Column: BLOOD_BLD-2022-015451-mmc1.xlsx-supplemental_Table_7-Unnamed_43
Caption: Supplemental Tables 1-13
Genes (147): ADAM28, ADAP2, AHNAK, ALDOA, ANXA2, ARPC2, ARPC3, ATP6V0B, ATP6V0C, BEX4, BOLA2-SMG1P6, BSG, C1orf162, CBLB, CBX3, CCL17, CCL22, CD19, CD24, CD3D, CD48, CD52, CFLAR, CHI3L2, CXCR4, CYBA, DNAJC5B, EEF1A1, EEF1B2, EEF1D, EEF1G, EIF1AY, EIF3E, EIF5AL1, FAU, FCRL2, FCRL3, FCRL4, FCRL5, FGR, FOXP1, FTH1, FTL, GABARAP, GMFG, GNAS, GRHPR, GRINA, GSN, GSTO1, GSTP1, GTSF1, H1-4, HCK, HLA-B, HLA-DQA2, HLA-DQB1, HLA-DRB5, HMGN3, HNRNPA1, HNRNPDL, IFI44L, IGFLR1, IL27RA, IL7R, JUND, LSP1, LST1, LTB, LY6E, LYN, MAGEA9B, MAP4K1, MARCKSL1, MCL1, MCOLN2, MNDA, MPEG1, MRPS21, MS4A1, MT-ATP8, MT-ND1, MT-ND2, MTHFD2, NACA, NDUFA13, NDUFS4, NICOL1, NME2, NOP53, NPM1, PABPC4, PFDN5, PKM, PLAC8, POLD4, POLR2L, POU2F2, PPP1R14B, PSMB9, PTMA, PTP4A3, PTPN1, PTPRCAP, RACK1, RASSF2, RBMX, REL, RGS10, RGS13, RHEX, RRAS2, S100A4, SCCPDH, SEC62, SEPTIN6, SIGLEC10, SKAP1, SLA, SOCS1, SPIB, SRSF5, SVIP, TAMALIN, TAP1, TCEAL4, TCL1A, THAP12, TMEM131, TMSB10, TMSB4X, TNFRSF13B, TPI1, TPT1, TUBB6, TXNIP, UBA52, UCP2, UQCRB, UQCRQ, VAMP8, VMP1, VOPP1, VPREB3, WSB1, YBX3, ZEB2

Column: BLOOD_BLD-2022-015451-mmc1.xlsx-supplemental_Table_7-Unnamed_50
Caption: Supplemental Tables 1-13
Genes (1165): A4GALT, AARS1, ABHD17A, ACADM, ACAP2, ACP5, ACTG1, ACTR2, ACTR3, ACY3, ADA, ADIPOR1, ADSL, AGFG1, AHCY, AHNAK, AICDA, AIF1, AKAP13, AKAP19, AKR1A1, ALDH2, ALDOA, ALG3, ALG5, ALOX5AP, ALYREF, AMFR, ANKRD11, ANKRD13A, ANP32B, ANXA2, ANXA6, APLP2, APOBEC3B, APOLD1, AQP3, ARF4, ARGLU1, ARHGDIA, ARID1B, ARID4B, ARL14EP, ARL5A, ARLN, ARPC1A, ARPC1B, ARPC2, ARPC3, ARPC4, ARPC5, ASAP1, ASB13, ASNS, ATAD2, ATF5, ATM, ATP10D, ATP5F1B, ATP5IF1, ATP5MC1, ATP5MC2, ATP5MG, ATP5PO, ATP6V0B, ATP6V0C, ATP6V1E1, ATP6V1G1, ATRX, AUP1, B2M, BACH2, BANK1, BASP1, BATF, BAZ2B, BCAP31, BCAS4, BCKDHA, BCL11A, BCL6, BCL7A, BCL7C, BDP1, BET1, BFSP2, BIRC3, BIRC5, BLOC1S1, BLOC1S6, BOD1L1, BOP1, BPNT1, BPTF, BRD7, BRWD1, BSCL2, BSG, BST2, BTG1, BTN3A2, C11orf24, C11orf98, C18orf32, C1orf162, C21orf58, C9orf40, CALM1, CALM2, CALR, CALU, CAMK1, CAMK2D, CANX, CAPN2, CAPZA1, CARD8, CARHSP1, CASP2, CAV1, CBL, CBX4, CBX5, CCDC124, CCDC126, CCDC152, CCDC28B, CCDC69, CCDC88A, CCL17, CCM2, CCND2, CCND3, CCNG2, CCNI, CCNL1, CCZ1, CD180, CD19, CD22, CD24, CD27, CD2AP, CD320, CD3E, CD40, CD52, CD53, CD59, CD69, CD70, CD79A, CD79B, CD81, CD83, CD99, CDC40, CDC42, CDCA7, CDCA7L, CDK13, CDK2AP2, CDK5RAP3, CDKN1A, CDKN2C, CDKN2D, CDKN3, CDV3, CENPH, CENPM, CEP135, CEP57, CEP63, CFLAR, CHAF1A, CHCHD1, CHD3, CHD4, CHD9, CHID1, CHPF, CHRAC1, CIAO2A, CISD2, CKAP4, CLEC2D, CLINT1, CLSPN, CLTA, CNOT6L, CNTRL, COMMD4, COMMD6, COMMD7, COMMD8, COPG1, COPRS, COPZ1, CORO1B, COX11, COX16, COX5B, COX6A1, COX7A2, CPM, CPNE3, CRELD2, CRIP1, CSNK1A1, CSNK1G2, CTCF, CTDSP2, CTDSPL2, CTSA, CTSB, CTSC, CUL3, CUTA, CWF19L2, CXCL13, CXCR4, CXXC5, CYB561A3, CYBA, CYBB, CYCS, CYRIB, DAAM1, DAD1, DAPP1, DARS1, DAZAP1, DBI, DCAF12, DCK, DCP2, DCPS, DCTD, DCXR, DDOST, DDT, DDX17, DDX3X, DDX46, DDX5, DEF8, DEK, DERA, DERL1, DERL2, DERL3, DESI2, DGUOK, DHX36, DLG1, DNAJB11, DNAJB9, DNAJC21, DNAJC3, DNAJC7, DNAJC8, DNAJC9, DNMT1, DNPH1, DOCK2, DPYSL2, DSTN, DTNBP1, DTX1, DUSP2, DUT, DYNC1H1, E2F5, EAF2, ECH1, EDEM2, EDF1, EEF1G, EEF2, EGLN2, EHMT1, EIF1B, EIF3E, EIF3F, EIF3H, EIF3I, EIF4A1, EIF4A2, EIF4B, EIF4E, EIF4EBP1, EIF5A, ELF1, ELL2, ELL3, EMC4, EMC7, EMD, EMP3, ENO1, ENTPD1, EPB41L2, EPS15, ERGIC2, ERGIC3, ERLEC1, ERVK3-1, ESCO2, ESD, EVI2B, EXOSC6, EZH2, EZR, FABP5, FADS3, FAF1, FAM107B, FAM111B, FAM133B, FAM162A, FAM177A1, FAM241A, FAM3C, FAM76B, FANCA, FARSA, FBL, FCGR2B, FCRL2, FCRL5, FERMT3, FGD6, FIBP, FKBP11, FKBP2, FKBP4, FLNA, FNBP1, FTH1, FTL, FTSJ1, FXR1, FXYD5, FYTTD1, GABARAP, GAPDH, GCA, GCC2, GCHFR, GCNT2, GCSAM, GET4, GGA2, GGH, GGNBP2, GLRX3, GLRX5, GMDS, GMFG, GMPPA, GMPPB, GNA13, GNAI2, GNAS, GNB1, GORASP2, GPBP1, GPI, GPR160, GPR18, GPSM3, GRHPR, GRINA, GRN, GSPT1, GSTO1, GTF2H5, GTF2I, GTSF1, GYG1, GYPC, H1-10, H1-2, H1-3, H1-5, H2AC11, H2AC12, H2AC13, H2AC15, H2AC16, H2AC17, H2AC20, H2AC6, H2AJ, H2AX, H2AZ1, H2AZ2, H2BC18, H2BC9, H3-3A, H3C2, H3C8, H4C3, H4C4, H4C5, H4C6, HACD2, HAUS1, HAX1, HDAC1, HDLBP, HELLS, HERPUD1, HES6, HLA-A, HLA-B, HLA-C, HLA-DMA, HLA-DMB, HLA-DOB, HLA-DPA1, HLA-DPB1, HLA-DQA2, HLA-DQB1, HLA-DRA, HLA-DRB5, HLA-E, HLA-F, HM13, HMCES, HMGB1, HMGB2, HMGN1, HMGN2, HNRNPA3, HNRNPAB, HNRNPD, HNRNPF, HNRNPH1, HNRNPH3, HNRNPR, HNRNPU, HOPX, HS2ST1, HSP90AA1, HSP90B1, HSPA13, HSPA4, HSPA5, HSPA8, HSPD1, HSPE1, HVCN1, HYOU1, IAH1, ICAM2, ICAM3, ID3, IDI1, IER2, IER3IP1, IFI16, IFI27L1, IFITM1, IFT57, IGBP1, IGLL5, IL10RB, IL32, ILF2, IMP4, ING2, IRAG2, IRF4, IRF8, ISCU, ISG15, ITGAE, ITGB1BP1, ITGB7, ITM2A, ITM2C, ITSN2, JAK1, JCHAIN, JMJD1C, JUNB, JUND, KANSL1, KCNK12, KDELR1, KDELR2, KGD4, KHDRBS1, KIF11, KLF13, KLHL5, KLHL6, KMT2A, KMT2E, KMT5A, KNL1, KRT10, KRTCAP2, KTN1, KXD1, LAPTM5, LBR, LCK, LCOR, LCP1, LDHA, LEPROTL1, LGALS1, LGALS3, LHFPL2, LIMD2, LIME1, LIMS1, LMAN1, LMAN2, LMNA, LMNB1, LMO2, LNPEP, LOC102723407, LOC102724023, LPP, LRPAP1, LRRC59, LRRFIP1, LSM10, LSM14A, LSM8, LSP1, LTB, LUC7L3, LY6E, LY86, LYL1, LYPLA1, LYPLAL1, LYSMD2, MACROH2A1, MAL, MALT1, MAN2B1, MANF, MAP2K2, MAP4K1, MAP4K4, MAPK1, MAPRE1, MARCHF7, MARCKSL1, MAZ, MBD2, MBD4, MBNL1, MCL1, MCRIP1, MCTP2, MCUB, MDFIC, MDM4, MED30, MEF2B, MEF2C, MEI1, MESD, MGAT1, MGME1, MIF, MIS18BP1, MKI67, MKKS, MKNK2, MLEC, MME, MNDA, MPC2, MPLKIP, MRFAP1, MRPL23, MRPL24, MRPL38, MRPL40, MRPL51, MRPS18B, MRPS24, MRPS25, MS4A1, MSH6, MSI2, MT-ATP6, MT-ATP8, MT-ND1, MT-ND4L, MT-ND6, MT1E, MT1X, MT2A, MTF2, MTFP1, MTHFD2, MTPN, MX1, MXD3, MYBL1, MYBL2, MYCBP, MYCBP2, MYDGF, MYL12A, MYL12B, MYO1E, MYO9A, MZB1, MZT1, MZT2A, MZT2B, NAA38, NAA50, NAP1L1, NAP1L4, NARF, NASP, NAXE, NBEAL1, NCF1, NCF4, NCLN, NCOA7, NCOR2, NDFIP1, NDUFA11, NDUFA6, NDUFAF4, NDUFB6, NDUFB8, NDUFB9, NDUFC2, NDUFS5, NDUFV1, NEIL1, NEK6, NFKB1, NHERF1, NHP2, NIBAN1, NICOL1, NIN, NKG7, NKTR, NLK, NME2, NOLC1, NOP16, NOP53, NPC2, NR3C1, NSD3, NSMCE3, NSRP1, NTAN1, NUCB1, NUCKS1, NUDT1, NUDT5, NUF2, NUGGC, NUP88, NUSAP1, OAZ1, ODC1, OGFRL1, OGG1, ORAI1, ORAI2, OSBPL8, OSER1, OSTC, OTUB1, OTULIN, OVCA2, OXA1L, P2RX5, P4HB, PABPC4, PAG1, PAGR1, PALM2AKAP2, PAM16, PAPOLA, PARP1, PARVB, PARVG, PAWR, PAX5, PCK2, PCLAF, PCM1, PCNA, PDCD5, PDCD7, PDGFD, PDIA3, PDIA4, PDIA6, PDLIM2, PDS5A, PDS5B, PEG10, PES1, PET100, PFKP, PGAM1, PGD, PGK1, PGLS, PGP, PHF3, PHF6, PHGDH, PHKB, PHPT1, PIM2, PIP4K2A, PKM, PLAAT4, PLEK, PLEKHA2, PLEKHF2, PLIN3, PLP2, PLPP5, PMAIP1, PMF1, PNISR, PNN, PNRC1, PNRC2, POLD4, POLE4, POLR1F, PPHLN1, PPIA, PPIB, PPIG, PPM1G, PPP1CA, PPP1CB, PPP1R12A, PPP1R14B, PPP1R35, PPP2R1A, PPP6R1, PRDM1, PRDX4, PRDX6, PREB, PRKACB, PRKCB, PRKCSH, PRKD3, PRKDC, PRPF38B, PRPSAP2, PSAP, PSAT1, PSIP1, PSMA2, PSMA6, PSMA7, PSMB10, PSMB8, PSMB9, PSME1, PSME2, PTBP3, PTEN, PTP4A2, PTPN1, PTPN18, PTPN7, PTPRC, PTPRCAP, PTTG1, PXK, PXMP2, PYCR1, PYHIN1, QRSL1, RAB21, RAB24, RAB30, RAB4A, RAB8B, RABAC1, RABEP1, RABGAP1L, RABGGTB, RAC1, RAD17, RAD23B, RALBP1, RAMP1, RANBP1, RAP1B, RAPGEF5, RASGRP3, RASSF6, RBIS, RBM25, RBM38, RBM39, RBM6, RCC1, RCC2, RCOR1, RECQL, REEP5, REL, REPIN1, RER1, REXO2, RFC1, RFTN1, RGS10, RGS13, RGS9, RHOH, RHOQ, RIPOR2, RMI2, RNASEH2A, RNASEK, RNF181, RNF213, RNGTT, ROCK1, RPN1, RPN2, RPP21, RPRD1B, RRAS2, RRBP1, RRM2B, RRP36, RSBN1L, RSRC2, RTF1, S100A10, S100A11, S100A6, S1PR2, SAC3D1, SAMD1, SAR1B, SARAF, SARNP, SCAMP3, SCIMP, SDF2L1, SDF4, SEC11A, SEC11C, SEC13, SEC14L1, SEC61A1, SEC61B, SEC61G, SEC62, SEL1L, SEL1L3, SELENOK, SELENOS, SELENOW, SELL, SELPLG, SEPHS1, SEPHS2, SEPTIN1, SEPTIN7, SERF2, SERPINA9, SERPINB1, SET, SETD2, SF3A2, SF3B1, SF3B4, SFPQ, SGSM3, SH2B2, SH3KBP1, SH3TC1, SHMT2, SIAH2, SIL1, SINHCAF, SIPA1, SIVA1, SKAP2, SLA, SLAMF7, SLBP, SLC1A5, SLC25A39, SLC25A5, SLC2A4RG, SLC35B1, SLC38A5, SLC39A7, SLC3A2, SLCO3A1, SMAD5, SMAP2, SMARCA4, SMARCA5, SMARCD2, SMC2, SMC3, SMC4, SMDT1, SMIM14, SMIM20, SMS, SNF8, SNRNP25, SNRPA, SNRPA1, SNRPD2, SNTA1, SNX3, SORL1, SOS1, SPATS2, SPCS1, SPCS2, SPCS3, SPEN, SPG21, SPINK2, SPRED2, SPRING1, SQSTM1, SRGN, SRM, SRP68, SRPRA, SRPRB, SRRM1, SRRM2, SRSF2, SRSF3, SRSF5, SRSF7, SRSF9, SSBP2, SSR1, SSR2, SSR3, SSR4, STAC3, STAG2, STAG3, STAP1, STIM2, STK17A, STK17B, STK40, STMN1, STRBP, STT3A, STUB1, STX7, SUB1, SUGCT, SUMO3, SUPT16H, SURF4, SUSD3, SUZ12, SWAP70, SYAP1, SYF2, SYNC, SYNE2, SYNGR2, SYPL1, SYT17, SYTL2, TACC1, TACC3, TAF10, TAF7, TAGLN2, TANGO2, TANK, TAP1, TAPBPL, TARS1, TASOR2, TBC1D1, TBL1XR1, TCEA1, TCF3, TCL1A, TECR, TENT5C, TERF2, TERF2IP, TEX9, TFDP1, THAP12, THOC2, THRAP3, TIFA, TIMM17A, TIMM17B, TIMM23, TK1, TKT, TLE5, TLN1, TLR10, TMBIM4, TMBIM6, TMCO1, TMED10, TMED2, TMED3, TMED5, TMED8, TMED9, TMEM123, TMEM131L, TMEM147, TMEM156, TMEM179B, TMEM208, TMEM243, TMEM258, TMEM59, TMPO, TMSB4X, TNFAIP8, TNFRSF13B, TNFRSF13C, TOMM5, TOP1, TOP2B, TOX2, TPD52, TPI1, TPT1, TPX2, TRA2B, TRAF5, TRAM1, TRAP1, TRAPPC10, TRAPPC5, TRIM38, TRIR, TSC22D3, TSEN15, TSLIG1, TSPAN13, TSPAN33, TSR3, TUBB2A, TUBB2B, TUFM, TUT4, TXN, TXNDC11, TXNDC15, TXNDC5, TXNIP, TXNL4A, TYMP, U2AF1, UAP1, UBA52, UBALD2, UBE2D2, UBE2E1, UBE2H, UBE2J1, UBE2L6, UBE2M, UBE2N, UBE2R2, UBE2S, UBE2V1, UBL7, UBR5, UBXN1, UCK2, UCP2, UFM1, UGCG, UGP2, UQCRB, UQCRC1, UQCRQ, URI1, USF2, USP1, USP12, USP34, USP6NL, USP7, VAMP2, VAMP8, VASP, VCP, VDAC3, VEGFB, VGLL4, VIM, VMA22, VNN2, VOPP1, VPREB3, VPS25, VSIR, WARS1, WASHC4, WBP1, WBP4, WEE1, WIPF1, WNK1, WTAP, XBP1, YARS1, YBX1, YEATS4, YIF1A, YIF1B, YIPF3, YPEL3, YWHAH, YY1, ZBED11, ZBP1, ZBTB20, ZBTB32, ZBTB44, ZCCHC10, ZCCHC7, ZFAND4, ZFAND6, ZFP36, ZFP36L1, ZNF106, ZNF292, ZNF581, ZNF652, ZNF706, ZNG1E, ZYX

Column: BLOOD_BLD-2022-015451-mmc1.xlsx-supplemental_Table_7-Unnamed_57
Caption: Supplemental Tables 1-13
Genes (609): AAK1, ABCE1, ACBD3, ACTB, ACTR2, ADAM28, ADAR, AKAP9, AKR1A1, ALDOA, ANAPC11, ANKRD10, ANKRD12, ANKRD28, ANKRD44, ANXA2, ARF1, ARF4, ARGLU1, ARHGAP30, ARID1A, ARID1B, ARID3A, ARID4B, ARID5B, ARL4C, ARL5A, ARPC1A, ARPC5, ARRDC3, ASH1L, ASNS, ASS1, ATF5, ATF7IP, ATM, ATOSA, ATP5F1B, ATP5MC2, ATP5MC3, ATP5MF, ATP5PB, ATP5PD, ATP5PO, ATP6V0B, ATP6V0C, ATRAID, ATRX, AUP1, B2M, BASP1, BAZ1A, BAZ2A, BCCIP, BCKDHA, BDP1, BET1, BHLHE41, BLOC1S1, BOD1L1, BPTF, BRD7, BRD9, BRI3, BSCL2, BSG, BTG1, BTG2, C11orf98, C12orf57, C18orf32, C1orf122, CALR, CALU, CAMK2D, CAP1, CAST, CBX6, CCDC85B, CCDC88A, CCM2, CCNL1, CD27, CD47, CD48, CD52, CD59, CD74, CD79A, CD81, CD99, CDC42, CDC42SE2, CDK2AP2, CDKN1A, CDV3, CHAC1, CHD4, CHID1, CHST2, CIAO2A, CIAO2B, CIRBP, CLPTM1L, CNOT1, CNPY2, COBLL1, COMMD3, COPZ1, COX16, COX4I1, COX5A, COX5B, COX6A1, COX7A2, CPEB4, CREBRF, CRELD2, CRIP1, CSDE1, CSNK2A1, CSTB, CTDNEP1, CTSZ, CUTA, CWF19L2, CXXC5, CYBA, CYCS, CYFIP2, DAD1, DAPP1, DCPS, DDOST, DDT, DDX17, DDX24, DDX3X, DDX5, DDX6, DERL3, DHX36, DMXL1, DNAAF1, DNAJB11, DNAJB9, DNAJC1, DNAJC7, DOCK8, DUS1L, DUSP22, DUT, EDEM2, EDF1, EEF1G, EIF1AX, EIF1AY, EIF2AK2, EIF2S3, EIF3G, EIF3J, EIF4EBP1, EMB, EMC7, EMD, EML4, EMP3, EPB41, EPSTI1, ERGIC3, ERH, ERLEC1, ETS1, EVI2B, EVL, FAM133B, FAM204A, FAM3C, FAM89B, FBXW7, FCGRT, FCHSD2, FKBP11, FKBP3, FNBP1, FOS, FOXP1, FTSJ1, FUS, FXYD5, G3BP2, GABARAP, GAPDH, GCC2, GGH, GIGYF2, GIMAP7, GLCCI1, GLS, GMFG, GNAI2, GNAI3, GNAS, GNG5, GOLGA4, GOLGB1, GPSM3, GTF3A, GYPC, H1-10, H1-3, H1-5, H2AC11, H2AC19, H2AC20, H3-3B, H4C3, HAX1, HDLBP, HEBP2, HERPUD1, HLA-A, HLA-C, HLA-DQA2, HLA-DQB1, HLA-DRA, HLA-DRB5, HM13, HNRNPAB, HNRNPD, HNRNPDL, HNRNPH1, HNRNPU, HP1BP3, HSP90B1, HSPA5, ICAM2, IDH2, IFI16, IFI27L1, IFI27L2, IFI6, IFITM1, IFNAR1, IKZF1, IL10RA, IL32, ILF2, IQGAP2, IRF7, ISG15, ISG20, ITGAL, ITM2B, JSRP1, JUN, JUNB, JUND, KDELR2, KHDRBS1, KLF13, KLF2, KMT2A, KPNA5, KRCC1, KRTCAP2, LARP1, LARP1B, LBH, LDHA, LGALS1, LIME1, LMAN1, LMAN2, LMO4, LRPAP1, LSP1, LTB, LUC7L3, LY6E, LY96, MACF1, MAN1A1, MAN2B1, MANF, MAP2K2, MAP3K1, MAP3K2, MAPKAPK2, MARCKS, MBD2, MBNL1, MDM4, MEA1, MEF2B, MEF2C, MEI1, MIF, MIS18BP1, MRPL23, MRPL24, MRPL38, MRPS18B, MRPS24, MRPS7, MT-ATP6, MT-ATP8, MT-CO1, MT-CO3, MT-CYB, MT-ND1, MT-ND2, MT-ND3, MT-ND4, MT-ND4L, MT-ND5, MT-ND6, MTG1, MTHFD2, MTPN, MX1, MXD4, MYCBP, MYCBP2, MYDGF, MYL6, MZB1, MZT2A, MZT2B, N4BP2L2, NAP1L1, NCOR2, NDUFA1, NDUFA11, NDUFA6, NDUFB1, NDUFB3, NDUFB4, NDUFB5, NDUFB6, NDUFB8, NDUFB9, NDUFC2, NDUFS5, NEU1, NGLY1, NKTR, NME2, NOP53, NSA2, NSD3, NT5DC1, NTMT1, NUCKS1, OAS2, ORAI2, ORMDL1, OS9, OSBPL10, OSTC, OSTF1, P4HB, PAGR1, PAM16, PARP14, PAX5, PCMTD1, PDCD4, PDCD5, PDCD7, PDIA4, PDIA6, PDK1, PDXK, PFDN2, PFN1, PGAM1, PGK1, PGP, PHGDH, PHIP, PIM2, PIP4K2A, PJA2, PKHD1L1, PKN1, PLEKHA2, PLEKHO1, PLP2, PLPP5, PMF1, PNISR, PNN, PNRC1, PNRC2, POLD4, POMP, POU2AF1, PPDPF, PPIA, PPIB, PPP1R14B, PPP1R2, PPP1R35, PPP2R5C, PRCC, PRDX4, PREB, PRKCB, PRKD3, PRKDC, PRP4K, PRPF40A, PRRC2B, PRRC2C, PSAT1, PSMA2, PSMA6, PSMB10, PSMB2, PSME1, PSME2, PTBP3, PTK2B, PTP4A2, PTPN2, PTPRA, PTPRC, PTPRCAP, PUM1, RAB24, RAD21, RALBP1, RALGPS2, RAP1B, RASGRP2, RBIS, RBM25, RBM26, RBM33, RBM39, RBM6, RBMX, REL, RER1, RESF1, REXO4, RGS13, RIPOR2, RNASEK, RNASET2, RNF181, RNGTT, ROCK1, ROMO1, RPN1, RPN2, RRP36, RSBN1L, RSRC2, RTF1, S100A4, S100A6, SAMD9, SAMD9L, SARNP, SCAF11, SDC1, SEC11C, SEC13, SEC61G, SEL1L, SELENOH, SELENOK, SEM1, SEPTIN6, SEPTIN7, SERBP1, SET, SETD2, SETD5, SFPQ, SHMT2, SLC1A5, SLC35B1, SLC38A2, SLC3A2, SLTM, SMAP2, SMARCC1, SMCHD1, SMIM14, SNRPD2, SNRPD3, SNRPG, SNX6, SP100, SP140L, SPAG4, SRPRB, SRRM1, SRRM2, SRSF10, SRSF3, SRSF5, SRSF9, SSB, SSR2, SSR3, STAG2, STAT1, STK17A, STK17B, STK4, STRBP, STT3A, STX7, SUPT16H, SVIP, SYNGR1, SYNRG, TAF10, TAF7, TAOK1, TAOK3, TAPBPL, TBC1D10C, TCF3, TCF4, TECR, TENT5C, TERF2IP, TGOLN2, TIMM17A, TIMM17B, TIMP2, TLE5, TLR10, TM9SF1, TMED9, TMEM123, TMEM154, TMEM156, TMEM179B, TMEM238, TMEM258, TNFAIP8, TNFRSF13C, TNFSF10, TNRC6B, TOMM5, TOP1, TOP2B, TOR1AIP2, TP53INP1, TPI1, TPR, TRA2B, TRAF3, TRAPPC10, TRIM38, TRMT112, TSR3, TTC14, TUFM, TUT4, TXN, TXNDC11, TXNDC5, TXNIP, TXNL4A, UBALD2, UBD, UBE2E1, UBE2V1, UBL7, UBTF, UQCRQ, USF2, USP15, USP7, UTRN, VAMP2, VCP, VPREB3, VPS4B, WAC, WARS1, WAS, WASF2, WBP1, WDR74, XAF1, XBP1, YBX1, YIF1B, YIPF3, YPEL3, YY1, ZBTB20, ZBTB7A, ZC3H13, ZCRB1, ZFP36L1, ZFP36L2, ZNF280D, ZNF652, ZNG1E, ZRANB2
